Paper: PMC10618095
Source: Rummagene, which extracts columns of genes from supplementary tables. Genes are given as human symbols even where the study used another organism, and not in the table's order.

Column: 41380_2023_2135_MOESM1_ESM.docx-2-Gene
Caption: or AAV-GFP (as negative control) was injected bilaterally into the hippocampus (see Supplementary Fig. **S1A**)  Supplementary Information
Genes (84): ATF2 MYB RELA MAX STAT1 CEBPG AR IRF1 E2F1 NFATC4 NFAT5 GATA2 FOS CREBBP NR3C1 SMAD5 ELK1 HAND1 RB1 MEF2B TGIF1 HOXA5 RELB STAT5A TBP CREB1 ATF3 JUNB DR1 FOXA2 ETS1 HIF1A JUN STAT4 TCF7L2 HNF4A SP3 NFATC2 PPARA E2F6 MYC ATF4 HAND2 GATA1 NFKB1 YY1 ATF1 NFATC3 GATA3 STAT6 TP53 TFAP2A ETS2 REL STAT3 FOXO1 CEBPA NFYB PPARG GTF2B NFATC1 SMAD4 SP1 JUND ARNT HDAC1 EGR1 STAT2 SMAD1 SMAD9 CEBPB MYOD1 MYF5 GTF2F1 POU2AF1 PAX6 HSF1 STAT5B ESR1 ID1 MEF2A HNF1A CTNNB1 MEF2C
